Source: Rummagene, which extracts columns of genes from supplementary tables. Genes are given as human symbols even where the study used another organism, and not in the table's order.

Genes (53): ADAP1 ADCY8 ADGRD1 AHRR APC2 BCL3 BLTP2 CACNA1E CLMN DGKE DHCR24 DISP2 ECHDC3 EHD2 EML6 GALNT2 HDGFL1 KIF19 LDLRAD3 LGALS3BP LINGO3 LOXL2 LY6G5C MAML2 MNDA MYO10 MYT1L NECAB1 NFKBIE P4HA3 PAPLN PCSK2 PLBD1 PLK5 PNMA1 PRSS16 RBFOX3 RBM26 RCAN2 RNF215 SHANK2 SHROOM3 SLC9A1 SLITRK3 SOCS3 SORCS2 THBS1 TP73 TRPS1 TTLL13 VMP1 ZNF34 ZNF695
Column: ACEL-24-e14403-s002.xlsx-Supplementary_Table_13-Unnamed_5

Genes (167): ACAP2 ACY1 ADHFE1 AIG1 ALOX12 ANXA9 ARL10 ARSG BBS5 BCO1 BIK BIRC2 BNC1 C6orf15 C8G CA3 CAPZB CASKIN2 CATSPERG CBX7 CCDC117 CCDC185 CCDC198 CCDC88B CCL27 CCL7 CCNF CD274 CDH1 CEBPD CELF6 CEMIP CENPF CFAP20 CHAF1B CHST3 CLOCK COLEC10 CRAMP1 CSPG5 CXADR CYP2E1 DCHS1 DDAH2 DEFB127 DGKI DIRAS3 E2F2 EIF3M ELP6 EPHX2 ESYT3 EVA1C FAM241B FAM50B FEM1C FOXE3 FZD9 GABRA4 GALR1 GLO1 GPR15LG GPR25 GRWD1 HCRTR1 HMG20B HOXB4 HOXB8 IPO8 ITGA2B JPH3 KCTD18 KHDRBS2 KLF14 KLF2 KLHL35 KLK13 KRT20 KRT33B LAG3 LGI3 LHCGR LOXL2 LYPD5 LZTFL1 MAP3K5 MCAM MGP MIB1 MLLT6 MN1 MPI MRPL38 MYOZ1 NAXE NCAN NDST3 NDUFA3 NDUFS5 NEU2 NHLRC1 NINL NPR3 NT5DC3 NTSR2 OR5V1 PATE1 PAWR PDE4C PDK4 PDZD9 PGLYRP2 PIPOX PLK1 PLK2 PPP1R12C PPP1R14A PPP1R16B PPP1R35 PRDM12 PRKAA2 PRKG2 PRPF8 PTGER2 PTH2 RAPGEF1 RASSF4 RIPPLY3 RPS6KL1 RXRA SCAP SDC2 SELP SFRP1 SLC22A13 SLC28A2 SLC36A2 SNX8 SNX9 SOAT1 SPATA18 SSRP1 ST3GAL4 TANGO2 TBATA TBC1D23 TCF15 TEKTL1 TIMM17A TLCD4 TMEM263 TNP1 TOM1L1 TRIP10 TRMT9B TUBB2B USP10 VGF VPS18 XIRP1 YPEL1 ZBTB16 ZBTB5 ZNF177 ZNF287 ZNF551 ZNF70
Column: ACEL-24-e14403-s002.xlsx-Supplementary_Table_14-Unnamed_5

Genes (23): ANKRD34C ARHGAP22 ARID5A CCDC102B CD248 CHMP4C DNER ELOVL2 F5 GREM1 IGSF9B IPO8 KLF14 MKLN1 NHLRC1 NRIP3 OTUD7A PENK RPA2 RPS6KA1 SST TEAD1 TRIM59
Column: ACEL-24-e14403-s002.xlsx-Supplementary_Table_15-Unnamed_5

Genes (247): ABHD4 ACTG2 ACTL8 ACVR2A ADA2 ADAMTSL5 ADIRF ADISSP AIM2 AKNA ALDH1A3 ALOX5 ALOX5AP AMPD3 ANPEP ARHGAP33 ARL14EP ATP13A4 BAMBI BCO1 BNIP3 BPIFB6 BRF1 BSN C11orf24 C11orf65 C1orf87 C8A CABP1 CACNG4 CALB1 CAT CBX7 CD274 CDH9 CELF6 CEMIP CENPH CFAP299 CFAP70 CHAF1B CHCHD5 CHRNA10 CILP2 CIMIP1 COL7A1 COX6A2 CRABP1 CRABP2 CREB3L3 CRTAM CRTAP CS CST6 CTSF CXADR CYC1 CYP2J2 CYP4F2 CYTL1 DAND5 DGKZ DHCR24 DHODH DLX5 DPEP2 DSEL E2F4 EDEM1 EHD3 ELMO3 EMX1 EPHB1 EZH1 F5 FBXO6 FGF19 FOXK2 FPR1 FYCO1 GALNT14 GAS1 GCC1 GDF2 GFOD1 GGT7 GJD2 GLO1 GLP2R GPR12 GPR157 GPR161 GREM1 H2BC11 HAS3 HDAC4 HEMK1 HOXC10 HTR1D IFRD1 INIP IPO8 ITGA5 IVL KANK2 KCNAB3 KIAA0513 KIF11 KLF14 KLF2 KLHL40 KLK13 KMT2A KPNA4 LHB LLPH LMBR1 LMOD1 MAGEL2 MANF MAP2K3 MAP3K10 MAPK8IP2 MARK4 MATN3 MC2R MCEMP1 MGMT MIB1 MKRN3 MMP17 MMP3 MSRB2 MYF6 MYL2 NCKAP1L NFIX NGFR NHLRC1 NMNAT2 NOL4L NOS1 NPDC1 NPL NRXN3 NUP42 PCDHB14 PDCD1LG2 PDE4C PES1 PGBD5 PHACTR3 PIPOX PIWIL1 PLCB2 PLCE1 PLEKHG5 PMCH PMP2 PNMT POLG2 POP7 PPP2R3A PRR18 PRR7 PSMC6 RASSF4 RBBP9 RBM4 RCOR1 REV3L RGS20 RHOD RHOJ RIF1 RIPPLY3 RND2 RSPO2 RWDD2B RXFP3 RXYLT1 SCAP SCUBE1 SDCBP2 SEL1L SELP SEMA6B SENP5 SF3B2 SLC10A2 SLC19A3 SLC25A33 SLC25A34 SLC27A3 SLC30A8 SLC34A2 SLC44A1 SLC6A13 SLC7A11 SLFN12 SMPD3 SNF8 SNX4 SOSTDC1 SSRP1 ST8SIA2 STC1 SULT1C4 SUPV3L1 TALDO1 TAS2R9 TBC1D10C TBC1D23 TDRD7 TEKT3 TGM4 THSD4 TLR6 TLR9 TMCO6 TMEM128 TMOD3 TNS4 TP53AIP1 TRAF1 TRIM40 TRIM62 TSPEAR TYK2 UBE2F UBE2T UBE4A UCP1 UNC5D USE1 USP10 VGF VPS18 WFDC12 WNT4 WNT8B ZFP37 ZFPM1 ZNF154 ZNF385D ZNF649 ZPR1
Column: ACEL-24-e14403-s002.xlsx-Supplementary_Table_16-Unnamed_5

Paper: PMC11896513
